Paper: PMC7058038
Gene lists read by software from the paper's tables and supplementary files (Rummagene). Names were converted to human gene symbols, whatever the organism studied; row order is not kept.

Column: 41598_2020_61087_MOESM2_ESM.docx-1-TABLE_S2_ChIP_signals_from_Koike_et_al_2012_for_E2F_target_genes
Caption: as a group25, expression of 200 transcripts defined as hallmark26 E2F target genes (Table **S1**)  Supplementary information2
Genes (99): SHMT1, POP7, TACC3, DCTPP1, SPC24, E2F8, NAA38, GINS4, XRCC6, MLH1, NAP1L1, GSPT1, CDK4, PAICS, CENPM, DONSON, HNRNPD, BIRC5, BRCA1, GINS1, RRM2, MXD3, UBE2S, STMN1, TMPO, PRPS1, USP1, CNOT9, MYC, CCNE1, SUV39H1, NOP56, CHEK2, H2AX, MAD2L1, NUP153, RFC1, CCNB2, EIF2S1, NOLC1, KPNA2, ANP32E, KIF2C, CDKN3, IPO7, NME1, AK2, RNASEH2A, TUBG1, BUB1B, MCM7, CSE1L, MCM3, BARD1, WEE1, POLD1, LMNB1, DLGAP5, EXOSC8, MSH2, RPA2, MCM5, CBX5, POLA2, ASF1B, LUC7L3, CDC25A, XPO1, RFC2, ILF3, RAD50, HMGA1, NASP, POLE4, TK1, UBE2T, PA2G4, TUBB, DIAPH3, CDK1, HUS1, CDKN1B, CCP110, STAG1, ESPL1, NBN, DDX39A, HMGB2, NUP107, RAN, UBR7, UNG, PHF5A, POLD2, ING3, CKS2, AURKB, TFRC, CKS1B
